Paper: PMC5347688
Gene lists read by software from the paper's tables and supplementary files (Rummagene). Names were converted to human gene symbols, whatever the organism studied; row order is not kept.

Column: oncotarget-07-82244.nxml--Gene
Caption: identified. After removing variants with missing rate > 20% and those which were monomorphic, 2**1**  Top genes associated with TIPN in the AA population from E5103P-valueSBF2OR51B6SLCO2A1ABCA2MSH5ZZEF1POLR3EGNL2LRP3WDR72RGL3SEPT12CCER2SH3RF2POLR1AC2orf44PARP1CNTROBEXOC3L4PLEKHM2MTX3NMRAL1GLIS2HAUS5PYGM
Genes (26): SLCO2A1, RGL3, LRP3, POLR3E, PARP1, EXOC3L4, HAUS5, SEPTIN12, NMRAL1, OCA2, PLEKHM2, SH3RF2, WDR72, PYGM, CCER2, ABCA2, GNL2, GLIS2, SBF2, CNTROB, OR51B6, WDCP, MSH5, ZZEF1, MTX3, POLR1A
